Source: Rummagene, which extracts columns of genes from supplementary tables. Genes are given as human symbols even where the study used another organism, and not in the table's order.

Genes (7): MNAT1 RAD51B GTF2H1 TP53BP1 BRCA2 OGG1 CHEK2
Column: v1.xml-Table_2-Gene; v1.xml-Table_3-Gene

Paper: PMC3383064
